Paper: PMC12561257
Gene lists read by software from the paper's tables and supplementary files (Rummagene). Names were converted to human gene symbols, whatever the organism studied; row order is not kept.

Column: antioxidants-14-01193.nxml-Table_1-Thiol_Isomerase
Genes (11): TXNDC15 TMX1 TMX4 PDIA3 AGR2 TMX3 TMX2 AGR3 PDILT DNAJC10 TXNDC16

Column: antioxidants-14-01193.nxml-Table_1-Gene_Name
Genes (21): ERP27 PDIA2 ERP44 TXNDC16 TMX3 TMX1 ERP29 PDILT AGR3 PDIA4 PDIA5 TXNDC12 PDIA6 P4HB PDIA3 DNAJC10 TMX2 TXNDC15 AGR2 TMX4 TXNDC5
